Paper: PMC8293610
Source: Rummagene, which extracts columns of genes from supplementary tables. Genes are given as human symbols even where the study used another organism, and not in the table's order.

Column: ANEC-26-e12840.nxml--Gene
Caption: In this family (Figure **1**)  The potential pathogenic mutations of II: 1PSEN2OBSCNLDB3PKP2MYH6TTNCOL3A1COL1A2SYNE1
Genes (9): LDB3 OBSCN SYNE1 MYH6 COL3A1 COL1A2 TTN PKP2 PSEN2
